Paper: PMC11972027
Source: Rummagene, which extracts columns of genes from supplementary tables. Genes are given as human symbols even where the study used another organism, and not in the table's order.

Column: RPS-20-121.nxml-Table_1-Transcription_factor
Genes (18): CEBPA, E2F1, E2F3, E2F4, FOXM1, FOXS1, GLI1, H1-10, MAX, MXI1, MYBL2, MYC, NFYB, NFYC, SIN3A, TFDP1, YY1, ZBTB4

Column: RPS-20-121.nxml-Table_2-Protein_kinase
Genes (10): ATM, CDK1, CDK2, CDK4, CDK6, GSK3B, MAPK1, MAPK3, MAPK8, PRKDC
